Paper: PMC9586857
Gene lists read by software from the paper's tables and supplementary files (Rummagene). Names were converted to human gene symbols, whatever the organism studied; row order is not kept.

Column: main.nxml--Unnamed_0
Caption: TP53 (p.Ser269_Phe270dup, c.804_809dup). Additionally, the KRAS gene was amplified 3.2 times in the AC (**Table 1**)  Molecular features of MBT and ACGeneMBTACKRASCDKN2AMPLTP53
Genes (6): TP53, CDKN2A, KRAS, ASAH1, PRTN3, MPL
